Paper: PMC6557674
Gene lists read by software from the paper's tables and supplementary files (Rummagene). Names were converted to human gene symbols, whatever the organism studied; row order is not kept.

Column: v1.xml-Table_2-Cytokine
Genes (6): IL13, IL10, IL6, CXCL1, CCL5, CXCL10
